Source: Rummagene, which extracts columns of genes from supplementary tables. Genes are given as human symbols even where the study used another organism, and not in the table's order.

Genes (24): BCL2, CD14, CD163, CD274, CD4, CD40, CD44, CD68, CD8A, CEACAM8, CR2, ENTPD1, FAP, FOXP3, HIF1A, HLA-E, ICOS, LAG3, MMP9, MPO, PECAM1, PTPRC, SDC1, VSIR
Column: 41591_2025_4060_MOESM4_ESM.xlsx-Antibodies-Supplementary_Table_1_Antibody_panel; 41591_2025_4060_MOESM5_ESM.xlsx-fig2a-marker; 41591_2025_4060_MOESM6_ESM.xlsx-fig3a-marker

Genes (13): BCL2, CD163, CD274, CD4, CD68, CD8A, CR2, FOXP3, MMP9, PECAM1, PTPRC, SDC1, VSIR
Column: 41591_2025_4060_MOESM10_ESM.xlsx-Extended_Data_Fig_5_a-marker

Genes (36): ACTA1, B3GAT1, CCR4, CD163, CD2, CD274, CD34, CD38, CD4, CD44, CD5, CD68, CD7, CD8A, CDX2, CR2, EGFR, FOXP3, FUT4, GATA3, GFAP, ICOS, IDO1, ITGAM, ITGAX, MMP12, MMP9, MUC1, NCAM1, PECAM1, PTPRC, SDC1, TFRC, TNFRSF8, TP53, VSIR
Column: 41591_2025_4060_MOESM10_ESM.xlsx-Extended_Data_Fig_6-marker; 41591_2025_4060_MOESM10_ESM.xlsx-Extended_Data_Fig_7-marker

Paper: PMC12823406
